Paper: PMC6581078
Source: Rummagene, which extracts columns of genes from supplementary tables. Genes are given as human symbols even where the study used another organism, and not in the table's order.

Column: jmedgenet-2018-105513supp001.xlsx-Sheet1-Meiosis_genes
Genes (66): ATM, ATR, BMP15, BNC1, BRCA1, BRCA2, CDK1, CDK2, CHEK1, CHEK2, CKS1B, CKS2, CPEB1, DAZL, DMC1, FBXO43, FIGLA, FOXL2, GDF9, GJA1, GJA4, H2AX, HFM1, HORMAD1, HORMAD2, LHX8, MCM8, MCM9, MEI1, MEIKIN, MEIOB, MOS, MRE11, MSH4, MSH5, NOBOX, NPPC, NPR2, PALB2, PATL2, PDE3A, PLOD1, PRDM9, PRKAR2B, PSMC3IP, PTPA, RAD50, RAD51, REC8, SET, SGO1, SGO2, SMC1A, SMC3, SOHLH2, SPATA22, SPO11, STAG1, STAG2, STAG3, SYCE1, SYCP2, SYCP3, TAF4B, TP53, WEE2

Column: jmedgenet-2018-105513supp001.xlsx-Sheet1-Maternal_effects
Genes (14): DNMT1, DPPA3, HSF1, KHDC3L, NLRP2, NLRP5, NLRP7, NPM2, PADI6, TLE6, TRIM28, TUBB8, ZFP36L2, ZFP57
